Paper: PMC6858560 (part 2 of 4)
Gene lists read by software from the paper's tables and supplementary files (Rummagene). Names were converted to human gene symbols, whatever the organism studied; row order is not kept.

Column: NIHMS1538530-supplement-Supplementary_Tables.xlsx-Supplementary_Table_9-Supplementary_Table_9_Aberrant_Splicing_Events_in_IDH2_SRSF2_Double-mutant_AML_Patients_from_the_Beat-AML_Cohort
Genes (2443): AAMP, AARS2, AARSD1, AASDH, AATF, ABCA7, ABCD3, ABCD4, ABCF1, ABCF3, ABHD10, ABHD11, ABHD14B, ABHD16A, ABHD3, ABI1, ABI2, ABTB1, ABTB3, ACACA, ACAD10, ACADVL, ACAP3, ACCS, ACIN1, ACOX1, ACSL1, ACSL3, ACSS1, ACSS2, ACTL6A, ACTR10, ACTR1A, ACTR1B, ACTR5, ACTR6, ACTR8, ACYP1, ADAM15, ADAM28, ADAMTSL4, ADAT1, ADCY3, ADIPOR2, ADNP, ADNP2, ADPGK, ADPRS, AFF1, AFF4, AFTPH, AGO3, AGPAT3, AGPAT5, AGTPBP1, AHCTF1, AHCY, AHNAK, AIFM1, AK6, AKAP10, AKAP11, AKAP8, AKAP9, AKIP1, AKNA, AKR1C3, AKTIP, ALAS1, ALDH16A1, ALDH3B1, ALG11, ALG2, ALG8, ALKBH3, ALKBH6, ALPK1, AMACR, AMBRA1, AMDHD2, AMMECR1L, AMPD2, AMZ2, ANGEL2, ANKFY1, ANKHD1, ANKIB1, ANKMY1, ANKRA2, ANKRD10, ANKRD11, ANKRD13D, ANKRD36, ANKRD42, ANKRD49, ANKRD52, ANKZF1, ANP32A, ANPEP, ANTXR2, ANXA11, AP1AR, AP1G2, AP3D1, AP3S1, AP3S2, AP4B1, AP4M1, APAF1, APBB1IP, APC, APEX1, APEX2, APH1B, APLP2, APOBEC3G, APOL1, APOL3, APOO, APTX, ARAP2, ARCN1, AREL1, ARFGEF1, ARFIP1, ARFIP2, ARFRP1, ARHGAP23, ARHGAP25, ARHGAP27, ARHGAP30, ARHGEF3, ARHGEF39, ARHGEF40, ARID1A, ARID3A, ARID4B, ARID5A, ARIH2, ARL6IP4, ARMC1, ARMC6, ARMC8, ARMCX3, ARMH1, ARRB2, ASB8, ASF1B, ASH2L, ASPH, ASTE1, ASXL1, ASXL2, ATAD2, ATAD2B, ATAT1, ATE1, ATF2, ATG16L2, ATG2A, ATG2B, ATG4D, ATG5, ATG7, ATG9A, ATL2, ATMIN, ATN1, ATOSA, ATOSB, ATP11A, ATP13A3, ATP2A2, ATP2B1, ATP2B4, ATP2C1, ATP5MF, ATP6AP2, ATP6V0A1, ATP6V0B, ATP8A1, ATP8B4, ATP9B, ATPSCKMT, ATRIP, ATXN2, ATXN2L, ATXN3, ATXN7L1, ATXN7L2, AUH, AUP1, AVL9, B3GALNT2, B3GNT5, B4GALT1, B4GALT4, B4GALT5, B4GALT6, BACC1, BACE1, BAG6, BAHCC1, BANF1, BANP, BAP1, BARD1, BAZ2A, BAZ2B, BBS2, BCAS3, BCKDK, BCL2, BCL2L1, BCL2L13, BCL2L2, BCL7A, BCORL1, BCS1L, BDP1, BECN1, BET1L, BEX4, BFAR, BICD2, BIN1, BIN3, BIRC6, BLM, BLOC1S5, BLOC1S6, BLTP1, BLTP3A, BLZF1, BMAL1, BOD1, BOD1L1, BOLA3, BOP1, BPTF, BRAF, BRAT1, BRD1, BRD10, BRD3, BRD8, BROX, BRPF3, BRWD1, BRWD3, BSDC1, BTD, BTN3A3, BTRC, BUD13, BUD23, C11orf24, C14orf119, C16orf86, C17orf75, C1D, C1orf162, C1orf35, C2CD3, C2CD5, C2orf42, C6orf136, C8orf58, C8orf76, CA5B, CAMKK2, CAMTA1, CAND1, CANT1, CAP1, CAPN10, CAPN3, CAPN7, CARD19, CARD8, CARD9, CARF, CARS1, CARS2, CASP1, CASP2, CASP8, CASP9, CAST, CBFB, CBY1, CC2D1B, CCAR2, CCDC137, CCDC174, CCDC18, CCDC28A, CCDC28B, CCDC88B, CCDC90B, CCDC93, CCM2, CCNDBP1, CCNL2, CCNT1, CCP110, CCPG1, CCT4, CCT5, CCZ1, CD164, CD300A, CD320, CD44, CD47, CD53, CD83, CD84, CDADC1, CDAN1, CDC16, CDC23, CDC34, CDC42SE1, CDC42SE2, CDC7, CDCA7, CDK10, CDK11A, CDK11B, CDK13, CDK17, CDK19, CDK4, CDK5RAP1, CDK5RAP2, CDK5RAP3, CDKN2C, CDYL, CEBPZOS, CELF1, CELF2, CENPF, CEP104, CEP120, CEP135, CEP164, CEP170, CEP192, CEP250, CEP290, CEP295, CEP350, CEP43, CEP57, CEP63, CEPT1, CERS5, CFAP119, CFAP20, CFAP298, CHAF1B, CHCHD6, CHD1, CHD2, CHD3, CHD4, CHD8, CHD9, CHEK1, CHFR, CHKA, CHKB, CHPF2, CHSY1, CHTF8, CHTOP, CHUK, CIAO1, CIAO2A, CIMAP1B, CIRBP, CKAP5, CKLF, CLCN6, CLDND1, CLEC16A, CLEC2D, CLINT1, CLIP1, CLIP2, CLK2, CLK3, CLK4, CLN3, CLN5, CLTC, CMC1, CMC2, CNDP2, CNOT1, CNOT11, CNOT2, CNOT6, CNOT8, CNOT9, CNTRL, CNTROB, COA1, COA5, COASY, COP1, COPA, COPB1, COPB2, COPS5, COPS7A, COPZ1, COQ4, COQ5, COQ6, COQ8A, CORO2A, COX10, COX18, COX20, CPD, CPEB2, CPEB4, CPSF7, CPT1B, CRACR2A, CREB1, CREB3L4, CREBBP, CREBRF, CRELD1, CROCC, CRYZ, CRYZL1, CSAD, CSF1R, CSGALNACT2, CSNK1D, CSNK1E, CSNK1G3, CSPP1, CSTF2, CTC1, CTCF, CTNS, CTR9, CTSA, CTSL, CTU2, CUL3, CUL5, CUL9, CUTC, CWF19L1, CXorf38, CYB561D1, CYB561D2, CYBA, CYP20A1, CYP51A1, CYRIA, D2HGDH, DAGLB, DAPK1, DARS1, DAXX, DBNL, DBR1, DCAF11, DCAF13, DCAF15, DCAF17, DCAF6, DCAF7, DCAF8, DCAKD, DCLRE1B, DCLRE1C, DCP1A, DCP2, DCUN1D2, DDHD1, DDI2, DDIT3, DDX11, DDX17, DDX19A, DDX21, DDX23, DDX31, DDX3X, DDX42, DDX46, DDX47, DDX5, DDX50, DDX51, DDX55, DDX59, DDX60L, DECR1, DEDD2, DENND10, DENND2D, DENND4B, DENND4C, DERL2, DESI2, DGKA, DGKQ, DGKZ, DGLUCY, DHRS1, DHRS12, DHRS13, DHX30, DHX32, DHX34, DHX35, DHX37, DIABLO, DIP2A, DKC1, DLG1, DMAC2, DMTF1, DMXL1, DMXL2, DNAAF9, DNAH1, DNAJB12, DNAJC10, DNAJC13, DNAJC19, DNAJC2, DNAJC24, DNAJC27, DNAJC4, DNASE1, DNASE1L1, DNM1, DNM1L, DNMT1, DOCK7, DOK1, DONSON, DOP1A, DPAGT1, DPEP2, DPF2, DPH1, DPH2, DPH3, DPH5, DPH7, DPM2, DPY19L3, DPY19L4, DPYD, DRAM2, DRG1, DROSHA, DSE, DSN1, DSTYK, DTWD1, DTX2, DTYMK, DUS1L, DUS4L, DXO, DYNC2I1, DYNLL1, DYSF, E2F3, E4F1, EDC4, EDEM2, EDRF1, EED, EEIG1, EFCAB14, EFL1, EFTUD2, EGFL7, EGLN1, EGLN2, EHBP1, EHMT1, EHMT2, EIF2B2, EIF2B4, EIF2B5, EIF4A2, EIF4E3, EIF4ENIF1, EIF4G1, EIF4G3, EIF5, ELK1, ELL2, ELMO2, ELMOD3, ELP1, ELP2, EMG1, EML2, ENGASE, ENOSF1, ENTPD1, ENTPD4, ENTREP3, EOLA1, EPB41L2, EPG5, EPHB6, EPS15, EPSTI1, ERBIN, ERCC5, ERCC6L2, ERG, ERI1, ERLIN1, ERN1, ERVK3-1, ESS2, ESYT1, ETF1, ETFA, ETFDH, ETS1, ETV6, EWSR1, EXOSC10, EXOSC3, EXOSC7, EXOSC9, EZH2, FADS3, FAHD2B, FAM107B, FAM111A, FAM114A2, FAM135A, FAM13B, FAM149B1, FAM193B, FAM20C, FAM228B, FAM3A, FAM76B, FAM91A1, FANCD2, FANCG, FANCI, FAS, FASTK, FASTKD1, FASTKD3, FASTKD4, FBF1, FBL, FBRS, FBXL20, FBXL4, FBXL5, FBXO21, FBXO22, FBXO28, FBXO33, FBXO42, FBXO45, FBXO5, FBXW11, FBXW2, FCAR, FCHSD1, FCHSD2, FERRY3, FES, FGD3, FGR, FHIP1B, FHIP2A, FHOD1, FIP1L1, FKBP11, FLAD1, FLOT1, FLOT2, FLVCR1, FMNL1, FNBP4, FNDC3A, FNDC3B, FNTA, FOXK2, FOXM1, FOXRED1, FRY, FRYL, FTO, FTSJ1, FUBP1, FURIN, FUZ, FXR2, FYN, FYRD1, G2E3, G3BP1, G3BP2, GAB3, GABARAPL1, GABPB2, GALE, GALK2, GALNS, GALNT7, GANC, GAPT, GAPVD1, GAR1, GART, GATAD2B, GATD1, GBA2, GBF1, GBP5, GCA, GCC2, GCH1, GCLM, GCN1, GDAP2, GEMIN2, GFM1, GFM2, GGA2, GGA3, GGCT, GGNBP2, GINM1, GIT2, GK, GK5, GKAP1, GLB1, GLCCI1, GLMN, GLMP, GLOD4, GLRX3, GLS, GLT8D1, GLUL, GLYR1, GMCL1, GMEB1, GMEB2, GMFG, GMPPA, GMPPB, GMPR2, GNAS, GNB1L, GNE, GNL2, GNPNAT1, GOLGA4, GOLIM4, GOLT1B, GON4L, GORASP1, GORASP2, GOSR1, GPAT3, GPAT4, GPATCH11, GPATCH4, GPBP1, GPBP1L1, GPCPD1, GPD2, GPR132, GPR141, GPR180, GRAMD1A, GRINA, GRK3, GSAP, GSDMD, GSK3B, GSPT1, GSTM2, GTF3C1, GTF3C3, GTF3C5, GTPBP10, GUF1, GZF1, H2AZ2, HACD4, HACE1, HACL1, HACL2, HAPSTR1, HARS2, HAUS2, HBP1, HBS1L, HCFC1, HCFC1R1, HCFC2, HDAC5, HDAC6, HDAC7, HEATR3, HECTD1, HECTD3, HELB, HELZ, HERC1, HERC2, HERC5, HERPUD1, HEXD, HIBADH, HIPK1, HIVEP1, HK3, HLTF, HMBOX1, HMBS, HMG20A, HMGCL, HMGCR, HMGCS1, HMGXB3, HMGXB4, HNRNPA2B1, HNRNPA3, HNRNPC, HNRNPD, HNRNPH3, HNRNPK, HNRNPL, HNRNPR, HOXA9, HP1BP3, HPS5, HSD17B4, HSP90B1, HSPA14, HSPA9, HSPE1, HSPH1, HTRA3, HUWE1, HYCC1, HYCC2, HYPK, IARS1, ICE2, ICMT, IDE, IDH1, IDH3A, IDNK, IFFO1, IFI16, IFI27L1, IFI44, IFNAR1, IFNAR2, IFNGR1, IFNGR2, IFRD2, IFT122, IFT172, IFT20, IFT74, IGF2BP2, IGF2R, IKBIP, IKBKB, IKZF5, IL10RA, IL11RA, IL15RA, IL2RG, IL4R, IL6R, IL6ST, ILF3, IMMP1L, IMPA1, IMPDH1, INCENP, INO80, INPP1, INPP4A, INPP5A, INPP5B, INPP5F, INPP5K, INSIG2, INTS11, INTS13, INTS14, INTS3, INTS6, INTS6L, INTS7, INTS8, IP6K2, IPMK, IPO11, IPO13, IPO8, IPO9, IPPK, IQCB1, IQGAP2, IQSEC1, IRAG2, IRAK4, IRF5, IRF9, ITGA5, ITGA6, ITGB1BP1, ITM2C, ITPR1, ITPRID2, IVD, IVNS1ABP, IWS1, JADE2, JAK2, JKAMP, JMJD1C, JMJD7-PLA2G4B, JOSD1, JUP, KANSL2, KARS1, KAT2B, KAT6B, KATNBL1, KCNQ5, KCTD5, KCTD9, KDM1B, KDM2A, KDM3B, KDM5B, KDM6A, KEAP1, KHDC4, KIAA0319L, KIAA0513, KIF13A, KIF1B, KIF21B, KIF23, KIF2C, KIF3B, KIN, KIZ, KLC1, KLF6, KLHDC2, KLHL12, KLHL2, KLHL20, KLHL6, KLHL7, KLHL8, KMT2C, KMT2D, KMT5B, KNSTRN, KNTC1, KPNA3, KPNA6, KRI1, L3MBTL3, LACTB, LAMTOR3, LAPTM5, LARP1B, LARP4, LARS1, LATS1, LATS2, LBR, LCORL, LDLRAD2, LEMD3, LGALS8, LGALS9, LIG1, LIN54, LIX1L, LLGL2, LMBR1, LMBR1L, LMBRD2, LNX2, LONP2, LPCAT3, LRP8, LRPPRC, LRR1, LRRC14, LRRC25, LRRC28, LRRC40, LRRC8C, LRRFIP2, LRRK1, LRWD1, LSM1, LSM14A, LSM8, LST1, LTAP1, LTB4R, LTB4R2, LTN1, LTO1, LUC7L, LUC7L3, LUZP1, LY75, LYN, LYST, LZIC, M6PR, MACF1, MACO1, MAD1L1, MADD, MAEA, MAF1, MAGED1, MALT1, MAML1, MAN1A1, MAN2A1, MAN2C1, MANBA, MANBAL, MAP3K1, MAP3K12, MAP3K3, MAP3K4, MAP3K5, MAP3K8, MAP4K2, MAPK12, MAPK7, MAPK8, MAPK8IP3, MAPKAPK5, MAPKBP1, MARCHF6, MARCHF7, MARK3, MAST3, MASTL, MAT2A, MATCAP1, MBD4, MBOAT7, MBTD1, MBTPS1, MCAT, MCFD2, MCM8, MCOLN1, MCPH1, MCRIP2, MCTP1, MCU, MDC1, MDM2, MDN1, MDP1, ME2, MED13, MED13L, MED15, MED16, MED23, MED6, MED8, MEF2C, MEF2D, MEGF6, MEI1, MEMO1, MEN1, METTL14, METTL17, METTL21A, METTL22, METTL2B, METTL3, METTL6, MFAP1, MFF, MGA, MGLL, MGME1, MGST2, MICAL1, MICALL1, MICU1, MICU2, MIDEAS, MIEN1, MIF4GD, MIGA1, MIGA2, MILR1, MIMS1, MINDY1, MINDY3, MINK1, MIOS, MIS12, MKNK1, MKNK2, MKS1, MLH1, MLKL, MLST8, MLX, MMAB, MMD, MMP24OS, MMP8, MMS19, MOB3A, MOB4, MOGS, MON1B, MORF4L1, MORN1, MOSPD1, MPDU1, MPHOSPH6, MPHOSPH9, MPI, MPP1, MPPE1, MPV17, MR1, MRFAP1L1, MRM2, MRNIP, MRPL18, MRPL2, MRPL22, MRPL33, MRPL38, MRPL51, MRPL55, MRPL9, MRPS11, MRPS12, MRPS17, MRPS18C, MRPS23, MRRF, MRTO4, MS4A6A, MS4A7, MSI2, MSL1, MST1, MTA1, MTDH, MTERF1, MTERF3, MTERF4, MTF2, MTFMT, MTHFS, MTHFSD, MTIF3, MTMR1, MTMR10, MTMR14, MTMR2, MTMR3, MTMR6, MTO1, MTOR, MTR, MTRF1L, MTRFR, MTRR, MTX2, MUC1, MUS81, MUTYH, MVB12A, MX1, MX2, MXD3, MYB, MYD88, MYL6, MYLIP, MYNN, MYO15B, MYO19, MYO9A, N4BP1, N4BP2L1, N4BP2L2, NAA16, NAA20, NAA30, NAA38, NAA60, NABP1, NADK, NAGK, NAIF1, NAPRT, NARF, NARS1, NAT9, NAXD, NBEAL2, NBN, NBPF12, NCAPD3, NCAPG2, NCBP1, NCBP2, NCF1, NCF2, NCK2, NCOA3, NCOA5, NCOA6, NDE1, NDOR1, NDST2, NDUFA8, NDUFAF3, NDUFAF5, NDUFAF6, NDUFV3, NECAP1, NEDD1, NEDD9, NEK3, NEK4, NEK7, NEMF, NET1, NETO2, NFATC1, NFE2, NFE2L1, NFKB1, NFKBIB, NFKBID, NFRKB, NFS1, NFYA, NGDN, NGLY1, NHERF1, NIFK, NIN, NIP7, NIPBL, NIT1, NKAPD1, NLN, NLRC5, NLRP3, NLRX1, NME3, NNT, NOAZFP, NOD1, NOL11, NOL6, NOL8, NOM1, NONO, NOP16, NOP2, NOP58, NOP9, NOTCH2, NPC1, NPEPPS, NPHP3, NPIPA1, NPL, NPRL2, NPRL3, NR1D2, NR1H2, NR1H3, NR2C1, NR2C2AP, NRAS, NRF1, NRM, NSD1, NSD2, NSD3, NSL1, NSUN2, NSUN3, NSUN4, NT5C2, NTAN1, NTMT1, NUDT22, NUDT5, NUMA1, NUMB, NUP107, NUP153, NUP155, NUP160, NUP188, NUP50, NUP58, NXF1, ODF2L, OGA, OGFOD3, OPA1, ORAI2, ORC5, ORC6, OS9, OSBP, OSBPL11, OSBPL1A, OSBPL2, OSBPL3, OSBPL7, OSCAR, OSGEP, OSGIN2, OTUD4, OTUD5, OTULINL, P2RX4, P2RX5, PABIR2, PABPC1L, PABPC4, PACC1, PAG1, PALS1, PAM, PAN2, PAN3, PANK3, PANK4, PAPOLA, PAPOLG, PAQR3, PARG, PARL, PARP10, PARP6, PARP8, PARPBP, PARVG, PCCA, PCF11, PCID2, PCIF1, PCK2, PCM1, PCMTD2, PCNT, PCNX3, PCNX4, PCYT2, PDCD10, PDCD11, PDCD4, PDE3B, PDE4DIP, PDE6B, PDE8A, PDHB, PDIK1L, PDK3, PDLIM2, PDS5A, PDZD8, PECAM1, PEDS1, PEDS1-UBE2V1, PELI1, PEX3, PEX7, PFDN2, PFDN5, PFKFB3, PFKFB4, PFKP, PGAP2, PGAP3, PGPEP1, PGS1, PHAF1, PHB2, PHF1, PHF10, PHF11, PHF12, PHF20L1, PHF3, PHF7, PHIP, PHKA2, PHKB, PHKG2, PI4KB, PIAS1, PICK1, PIDD1, PIGF, PIGG, PIGH, PIGN, PIGX, PIK3AP1, PIK3C2A, PIK3CA, PIK3CD, PIK3CG, PIK3R4, PIKFYVE, PIM2, PINX1, PIP4K2C, PIP5K1A, PITPNB, PITPNM2, PITRM1, PIWIL4, PKD2, PKN2, PLA2G12A, PLA2G15, PLA2G4B, PLAGL1, PLAUR, PLCB2, PLCB3, PLCG2, PLEC, PLEKHG3, PLK2, PLK3, PLSCR1, PLXNC1, PM20D2, PMM1, PNISR, POC5, POFUT2, POGLUT3, POLA2, POLB, POLDIP3, POLG, POLG2, POLR1B, POLR1C, POLR1D, POLR1H, POLR2A, POLR2B, POLR3D, POLR3E, POLR3F, POR, PPA2, PPFIA1, PPIA, PPIL2, PPIL3, PPM1A, PPM1D, PPM1K, PPME1, PPOX, PPP1R10, PPP1R12A, PPP1R12B, PPP1R35, PPP1R37, PPP1R7, PPP1R8, PPP2CA, PPP2R1B, PPP2R2A, PPP2R5A, PPP2R5D, PPP2R5E, PPP3CA, PPP3CB, PPP4R1, PPP4R2, PPP4R3A, PPRC1, PPTC7, PPWD1, PQBP1, PRC1, PREP, PRKACA, PRKAG1, PRKAR1A, PRKAR2A, PRKCD, PRKCQ, PRKRA, PRMT2, PROSER1, PRP4K, PRPF3, PRPF4, PRPF40A, PRPF8, PRPSAP2, PRRC2A, PRRC2B, PRRC2C, PRRG4, PRXL2C, PSD4, PSENEN, PSMA4, PSMB4, PSMB9, PSMC3IP, PSMC5, PSMC6, PSMD11, PSMD13, PSMD14, PSMD2, PSMD4, PSMD5, PSMD6, PSME3IP1, PSME4, PSMG1, PSMG4, PSPC1, PTAR1, PTBP1, PTBP2, PTCD3, PTGES3L-AARSD1, PTGS1, PTK7, PTOV1, PTPN11, PTPN12, PTPN22, PTPN6, PTPN7, PTRH2, PTTG1IP, PUM1, PUM2, PVR, PWWP2A, QRICH1, QTGAL, QTRT1, R3HDM1, RAB10, RAB11FIP3, RAB14, RAB18, RAB29, RAB2B, RAB34, RAB3GAP2, RAB40C, RAB44, RAB9A, RABEP1, RABEP2, RABGAP1L, RABGGTB, RACGAP1, RAD1, RAD50, RAD51, RAD51C, RAD52, RAD54L2, RALA, RALGAPA2, RALGAPB, RALGDS, RANBP10, RANGAP1, RANGRF, RAPGEF2, RAPGEF6, RARA, RARS1, RASA1, RASA2, RASGRP2, RASSF5, RBBP5, RBBP7, RBL1, RBM10, RBM12B, RBM15, RBM18, RBM23, RBM25, RBM27, RBM41, RBM45, RBM47, RBM5, RBM6, RBMS1, RBMS2, RBMXL1, RBPJ, RBSN, RC3H1, RC3H2, RCE1, RCOR1, RCOR3, RCSD1, RDH11, RDX, REC8, RECQL, RECQL4, RECQL5, REEP4, RELCH, RELT, REPS1, RERE, REST, REV1, REV3L, RFC1, RFWD3, RFX2, RGL4, RGS14, RHBDD2, RHBDF2, RHOT2, RIC1, RIC8A, RIMKLB, RIN1, RIOK1, RIPK1, RIPK3, RIPOR2, RIT1, RLIG1, RMDN1, RMDN3, RNASEH2B, RNF111, RNF121, RNF123, RNF135, RNF145, RNF146, RNF166, RNF167, RNF170, RNF185, RNF19A, RNF213, RNF31, RNF38, RNF4, RNF41, RNF44, RNH1, RO60, ROBO3, ROGDI, RPE, RPGR, RPL13A, RPL15, RPL29, RPL41, RPP30, RPS2, RPS6KA3, RPS6KA5, RPS6KB1, RPS6KB2, RPS6KC1, RREB1, RRM2B, RRN3, RRP15, RSAD1, RSRC2, RTCA, RTEL1, RTL10, RTL8A, RTN4, RUBCN, RUFY1, RYK, S100A13, SACM1L, SAMD8, SAMD9, SAMD9L, SANBR, SAP130, SAP30L, SAR1A, SARM1, SART3, SAT2, SAXO6, SBNO2, SC5D, SCAF4, SCAF8, SCAMP1, SCAP, SCARB1, SCLT1, SCMH1, SCYL1, SCYL3, SDAD1, SDCCAG8, SDHC, SEC14L1, SEC16A, SEC22C, SEC24B, SEC24C, SEC31A, SEC31B, SEC62, SECISBP2, SEL1L, SELENOI, SELENOO, SEMA4D, SENP1, SENP2, SENP6, SENP7, SEPTIN1, SERF2, SERPINB9, SESN1, SESN2, SETD3, SETD5, SETD6, SETDB2, SETMAR, SETX, SF3B1, SFPQ, SFT2D1, SGK3, SGPL1, SGSH, SGSM3, SH2B1, SH2D3C, SH3BP2, SH3BP5, SH3BP5L, SH3GL1, SH3TC1, SHC1, SHLD1, SHPRH, SIGMAR1, SIK3, SIKE1, SIN3A, SINHCAF, SIPA1L3, SIRPB2, SIRT3, SIRT5, SKA2, SKIC2, SKP2, SLC11A1, SLC12A2, SLC12A4, SLC12A6, SLC15A3, SLC15A4, SLC17A5, SLC20A1, SLC22A16, SLC22A4, SLC25A12, SLC25A13, SLC25A14, SLC25A19, SLC25A25, SLC25A26, SLC25A29, SLC25A3, SLC25A30, SLC25A33, SLC25A44, SLC26A6, SLC27A2, SLC27A3, SLC30A5, SLC30A6, SLC35A3, SLC35B2, SLC35D1, SLC35H1, SLC36A4, SLC37A1, SLC38A12, SLC38A2, SLC39A13, SLC39A6, SLC39A9, SLC43A2, SLC44A2, SLC50A1, SLC52A2, SLC5A6, SLC67A1, SLC67A2, SLC71A2, SLC8B1, SLC9A7, SLC9D1, SLF2, SLFN11, SLMAP, SLTM, SMAD3, SMAD4, SMARCAD1, SMC2, SMC3, SMC4, SMCHD1, SMG1, SMG7, SMIM19, SMIM29, SMIM7, SMN2, SMPD1, SMPD4, SMU1, SNRPA1, SNW1, SNX11, SNX16, SNX20, SOD2, SORL1, SOS2, SP140L, SP3, SPAG5, SPAG9, SPART, SPATS2, SPDYA, SPG11, SPIDR, SPIN2B, SPPL3, SPRING1, SPTAN1, SPTLC1, SRBD1, SRD5A1, SREBF1, SREK1, SRGAP2, SRP19, SRP54, SRP9, SRPK2, SRPRB, SRRD, SRRM1, SRRM2, SRRT, SRSF10, SRSF11, SRSF2, SSBP2, SSH1, ST3GAL6, ST7L, STAB1, STAM2, STARD7, STAT2, STK16, STK38, STK38L, STK40, STRADA, STRAP, STRIP1, STRN4, STT3B, STX10, STX4, STX7, STYXL1, SUCO, SUGP1, SUN2, SUPT20H, SUPV3L1, SURF6, SUZ12, SYNE1, SYNE3, SYNJ1, SYT11, SYVN1, SZT2, TAF1, TAF10, TAF11, TAF13, TAF15, TAF2, TAF4B, TAF5L, TAF9, TANGO2, TAP1, TARBP1, TARBP2, TARDBP, TARS2, TARS3, TASOR, TATDN3, TBC1D10C, TBC1D14, TBC1D15, TBC1D2, TBC1D20, TBC1D22B, TBC1D23, TBC1D24, TBC1D2B, TBC1D7, TBCE, TBCK, TBL1XR1, TBL2, TBP, TCEAL1, TCEAL8, TCF19, TCF3, TCF4, TCF7, TCF7L2, TCFL5, TCIRG1, TCP1, TCP11L1, TDP1, TDRD7, TEC, TECPR1, TECPR2, TENT2, TENT4A, TENT4B, TEP1, TERF1, TES, TESK2, TESMIN, TET2, TEX10, TEX30, TFAM, TFB2M, TFDP2, TFEB, TFPT, TFRC, TGDS, THADA, THAP6, THAP7, THBS3, THOC1, THOC2, THOC3, THOC5, THOC6, THTPA, THUMPD2, THUMPD3, THYN1, TIMM21, TIMM23, TIMM44, TINF2, TJP2, TK2, TKT, TLE3, TLE4, TM2D1, TM2D3, TMC6, TMC8, TMEM106B, TMEM126B, TMEM127, TMEM128, TMEM129, TMEM131L, TMEM141, TMEM143, TMEM150A, TMEM161B, TMEM165, TMEM168, TMEM170A, TMEM175, TMEM183A, TMEM184C, TMEM201, TMEM205, TMEM214, TMEM216, TMEM218, TMEM234, TMEM237, TMEM260, TMEM263, TMEM39A, TMEM41A, TMEM50A, TMEM62, TMEM63A, TMEM63B, TMEM86B, TMEM87B, TMEM97, TMEM9B, TMLHE, TMUB2, TMX2, TNFAIP2, TNFRSF10C, TNFRSF14, TNFRSF1A, TNK2, TNPO1, TNPO3, TNRC18, TNRC6A, TNRC6B, TNS3, TOGARAM1, TOMM34, TOP1, TOP2B, TOP3A, TOP3B, TOPBP1, TOR1AIP1, TOR2A, TP53, TP53BP1, TP53BP2, TP53I3, TPD52L2, TPM2, TPP2, TRA2A, TRAF3IP3, TRAF4, TRAM1, TRAPPC10, TRAPPC11, TRAPPC12, TRAPPC13, TRAPPC4, TREM1, TRIAP1, TRIM11, TRIM13, TRIM21, TRIM22, TRIM24, TRIM26, TRIM33, TRIM35, TRIM5, TRIM56, TRIM59, TRIO, TRIP11, TRIP12, TRIP4, TRIQK, TRMT1, TRMT2A, TRMT6, TRMT61B, TRMU, TRNAU1AP, TRPM7, TRPV2, TSC1, TSEN15, TSEN34, TSEN54, TSG101, TSPAN14, TSPAN2, TSPAN31, TSPAN32, TSPOAP1, TSPYL2, TSR1, TSTD1, TTBK2, TTC14, TTC7A, TTC8, TTF2, TTI2, TTL, TTLL3, TTLL4, TTLL5, TUBA4A, TUBE1, TUBGCP4, TUFM, TUT1, TUT4, TUT7, TXNDC11, TXNDC15, TXNRD2, TYW1, U2AF1L4, UBA1, UBA5, UBA7, UBAP2L, UBE2G1, UBE2J2, UBE2O, UBE2Q1, UBE2Q2, UBE3A, UBE3B, UBE3C, UBFD1, UBN1, UBN2, UBP1, UBR2, UBR3, UBR4, UBR5, UBXN11, UBXN4, UGCG, UHMK1, ULK1, UMPS, UNC93B1, UNK, UPF1, UPF2, UPP1, URGCP, URI1, UROD, USF1, USP1, USP11, USP12, USP14, USP15, USP21, USP24, USP30, USP33, USP38, USP4, USP40, USP9X, USPL1, UTP18, UTP4, UTP6, UVSSA, VAMP3, VAPB, VCAN, VCP, VEGFB, VEZT, VILL, VIRMA, VKORC1L1, VMA12, VMP1, VNN2, VPS13B, VPS13D, VPS26C, VPS29, VPS33B, VPS37A, VPS37B, VPS39, VPS45, VPS4B, VPS50, VPS52, VPS53, VPS8, VPS9D1, VTI1A, VTI1B, WARS1, WASHC3, WASHC4, WBP4, WDHD1, WDPCP, WDR11, WDR27, WDR33, WDR36, WDR37, WDR44, WDR45, WDR45B, WDR47, WDR48, WDR55, WDR59, WDR7, WDR73, WDR74, WDR75, WDR77, WDR81, WDR83OS, WDR91, WHR1, WIPF1, WIPF2, WIPI2, WNK1, WRAP73, WRNIP1, WSB1, XAB2, XAF1, XPNPEP1, XPO1, XPO4, XPO7, XRN1, YBEY, YBX1, YDJC, YES1, YIF1A, YIPF1, YIPF2, YIPF4, YJU2B, YME1L1, ZBED11, ZBTB17, ZBTB18, ZBTB24, ZBTB35, ZBTB43, ZBTB48, ZBTB49, ZC3H11A, ZC3H18, ZC3H8, ZC3HC1, ZCCHC10, ZCCHC7, ZCCHC8, ZCCHC9, ZCRB1, ZDHHC16, ZDHHC20, ZDHHC3, ZDHHC6, ZDHHC8, ZEB2, ZFAND4, ZFAND6, ZFC3H1, ZFP62, ZFTRAF1, ZFX, ZFYVE1, ZFYVE16, ZFYVE26, ZFYVE27, ZKSCAN5, ZMIZ1, ZMIZ2, ZMPSTE24, ZMYM2, ZMYM3, ZMYM4, ZMYND11, ZNF107, ZNF136, ZNF146, ZNF148, ZNF160, ZNF195, ZNF197, ZNF211, ZNF212, ZNF217, ZNF224, ZNF236, ZNF250, ZNF254, ZNF26, ZNF263, ZNF266, ZNF268, ZNF274, ZNF276, ZNF280D, ZNF292, ZNF316, ZNF317, ZNF326, ZNF333, ZNF337, ZNF350, ZNF383, ZNF384, ZNF410, ZNF430, ZNF431, ZNF446, ZNF451, ZNF467, ZNF506, ZNF516, ZNF518A, ZNF550, ZNF638, ZNF641, ZNF654, ZNF655, ZNF669, ZNF672, ZNF678, ZNF684, ZNF687, ZNF692, ZNF714, ZNF740, ZNF747, ZNF75A, ZNF766, ZNF783, ZNF800, ZNF844, ZNF875, ZNF92, ZNG1A, ZNHIT1, ZRANB1, ZRANB2, ZSCAN2, ZSCAN25, ZSCAN26, ZXDC, ZZEF1

Column: NIHMS1538530-supplement-Supplementary_Tables.xlsx-Supplementary_Table_10-Supplementary_Table_10_Aberrant_Splicing_Events_in_IDH2_Single-mutant_AML_Patients_from_the_Leucegene_Cohort
Genes (92): ADAM8, AIG1, AMDHD2, ARAP1, ARHGAP33, ARMCX5-GPRASP2, ATP8A1, BPTF, C11orf21, CALCOCO1, CCDC28B, CCDC57, CCHCR1, CD44, CLASP1, CLCN7, CNNM3, COPZ1, CSNK1D, DCUN1D4, DNAJC10, DNAJC17, DOK3, EMD, ENTPD4, FAN1, FKBP11, FLAD1, FOXN3, GALK2, GAS7, GIT2, GPR108, GSDMB, HARS2, IFT172, LDLRAD2, LILRA2, LRRC14, LSP1, LST1, LTA4H, LTB4R, LTB4R2, MBD6, MFSD11, MKNK2, MRPS12, MSRB3, MST1, MTURN, MYL6, NBPF26, NOP9, OAZ1, PAN2, PBX3, PDPR, POLL, PREPL, PRG2, PRMT2, PRPF3, PSENEN, PTS, RAD52, RBM5, RNASEK, RNH1, RPS7, RUSF1, SLC25A29, SLC25A45, SPTAN1, STK36, STRADA, STYXL1, TMEM205, TOGARAM1, TRMT10B, TSPOAP1, TTLL3, TYMP, U2AF1L4, UBE2O, UNC13D, USP21, VARS2, WDR13, WSB1, ZFAND2B, ZNF316
